Paper: PMC12822008 (part 3 of 3)
Gene lists read by software from the paper's tables and supplementary files (Rummagene). Names were converted to human gene symbols, whatever the organism studied; row order is not kept.

Column: 12933_2025_3034_MOESM1_ESM.xlsx-Table_S35-Unnamed_14
Genes (34): THBS2, IL22, BCAN, SFTPA2, NEFL, TREM2, ADGRD1, FABP4, FOLR1, NCAN, CA6, MMP12, CDCP1, KITLG, ADGRG2, ULBP2, LAMP3, HSPB6, CTHRC1, TNFRSF6B, RBFOX3, APOF, NRP1, IL7R, SIT1, CCN3, PRSS8, FGF23, THY1, CFD, CXCL17, FGFBP1, LY6D, CLMP

Column: 12933_2025_3034_MOESM1_ESM.xlsx-Table_S35-Unnamed_15
Genes (40): CCN3, HSPG2, CTSL, PSG1, BCAN, CDCP1, CCN5, FSTL1, EDA2R, PRSS8, NEFL, IL19, BSG, ACE2, MRC1, MMP12, LILRA5, SEL1L, NCAN, CD300C, CNTN5, ADA2, REG3A, SEPTIN8, OCLN, CA6, CTHRC1, EGFL7, NELL1, MERTK, PON1, ULBP2, TNC, TIMD4, ITGAV, CXCL17, CDH2, ADGRG2, ENPP7, WNT9A
